Source: Rummagene, which extracts columns of genes from supplementary tables. Genes are given as human symbols even where the study used another organism, and not in the table's order.

Genes (10): GAPDH, ITGB3, ITGAV, ITGB5, ITGAE, ITGA3, ITGA10, ITGA2B, ITGA5, ITGB1
Column: main.nxml--Gene
Caption: ITGA2BITGA3ITGA5ITGA10ITGAEITGAVITGB1ITGB3ITGB5β-actinGAPDH

Paper: PMC9934419
